Paper: PMC13331828
Gene lists read by software from the paper's tables and supplementary files (Rummagene). Names were converted to human gene symbols, whatever the organism studied; row order is not kept.

Column: 10142_2026_1946_MOESM3_ESM.xlsx-Table_S3-Table_S3_Gene_upregulated_in_Senescence_macrophage_in_scRNA-seq
Genes (2429): AAK1 ABAT ABCA1 ABCA6 ABCA7 ABCC3 ABCD1 ABCG1 ABHD12 ABHD15 ABHD17C ABHD3 ABHD5 ABHD6 ABHD8 ABI1 ABI3 ABL2 ABR ABRACL ABTB3 ACAA1 ACAP2 ACER3 ACOD1 ACOT11 ACOT9 ACP2 ACP3 ACP5 ACRBP ACSL1 ACSL3 ACSL4 ACSL5 ACSM5 ACTB ACTR2 ACTR3 ADA ADA2 ADAM10 ADAM17 ADAM28 ADAM8 ADAM9 ADAMDEC1 ADAMTSL4 ADAP1 ADAP2 ADCK2 ADCY7 ADGRE1 ADGRE2 ADGRE3 ADGRE5 ADGRG3 ADIPOR1 ADORA3 ADPGK ADPRH ADRA2B ADRB1 AFF1 AFF3 AFF4 AFTPH AGAP3 AGFG1 AGO1 AGO2 AGO4 AGPAT3 AGTPBP1 AHR AIF1 AIFM3 AKAP13 AKAP17A AKIRIN1 AKIRIN2 AKNA AKR1A1 AKR1B1 ALCAM ALDH2 ALDH3B1 ALDOA ALOX15 ALOX5 ALOX5AP AMD1 AMDHD2 AMPD2 AMPD3 AMZ1 ANKH ANKHD1 ANKRD13D ANKRD22 ANKRD37 ANKRD44 ANO5 ANP32A ANPEP ANTXR2 ANXA1 ANXA11 ANXA5 AOAH AP1AR AP1B1 AP1S2 AP1S3 AP2A2 AP2S1 AP3B1 APAF1 APBB1IP APBB3 APH1A APH1B APLP2 APMAP APOBEC3A APOBR APOC1 AQP9 ARAP1 ARAP2 AREG ARF3 ARF6 ARFGAP3 ARHGAP18 ARHGAP22 ARHGAP25 ARHGAP26 ARHGAP27 ARHGAP30 ARHGAP31 ARHGAP4 ARHGAP45 ARHGAP9 ARHGDIA ARHGDIB ARHGEF10L ARHGEF11 ARHGEF2 ARHGEF6 ARID1A ARID3A ARID3B ARID4A ARID5A ARIH1 ARL11 ARL4C ARL5B ARL6IP1 ARL6IP5 ARL8A ARL8B ARMH1 ARPC1B ARPC2 ARPC3 ARPC4 ARPC5 ARPIN ARRB1 ARRB2 ARRDC2 ARRDC3 ARRDC4 ARRDC5 ARSA ARSB ASAH1 ASGR1 ASGR2 ASRGL1 ATF3 ATF5 ATF6 ATF7IP2 ATG16L2 ATG2A ATG3 ATG7 ATM ATOSB ATP11A ATP13A3 ATP1B1 ATP1B3 ATP2A3 ATP2B1 ATP2C1 ATP5F1E ATP6AP1 ATP6AP2 ATP6V0A1 ATP6V0B ATP6V0D1 ATP6V0D2 ATP6V0E1 ATP6V1A ATP6V1B2 ATP6V1C1 ATP6V1F ATP6V1G1 ATP6V1H ATP8B4 ATRN ATXN1 ATXN2L AVPI1 AZI2 AZIN1 AZU1 B3GNT5 B3GNT7 B4GALT1 B4GALT5 BACH1 BAG3 BANK1 BANP BASP1 BATF BAZ1A BAZ2B BCAP31 BCAT1 BCKDK BCL10 BCL11A BCL2 BCL2A1 BCL2L11 BCL3 BCL6 BEST1 BEX1 BEX4 BHLHE40 BID BIN2 BIRC2 BIRC3 BLNK BLOC1S1 BLOC1S6 BLTP3A BLTP3B BLVRA BLVRB BMF BMP2K BNIP2 BNIP3L BRCA2 BRD2 BRI3 BRI3BP BROX BST1 BST2 BTBD19 BTG1 BTK BTN2A2 BZW1 C11orf21 C16orf54 C17orf107 C19orf38 C1QA C1QB C1QC C1orf162 C2 C2CD2L C2CD5 C2orf68 C3AR1 C5AR1 C5AR2 C6orf62 C9orf72 CAB39 CABP4 CACNA1G CACNA2D3 CACNA2D4 CACUL1 CACYBP CALHM6 CALM3 CAMK1 CAMK1D CANX CAP1 CAPG CAPN2 CAPZA1 CAPZA2 CAPZB CARD16 CARD19 CARD8 CARD9 CASP1 CASP4 CASP5 CASP8 CASP9 CASS4 CAT CATSPER1 CBFA2T3 CBL CCDC112 CCDC141 CCDC159 CCDC170 CCDC28A CCDC62 CCDC69 CCDC88A CCDC88B CCDC93 CCL13 CCL17 CCL18 CCL20 CCL22 CCL3 CCL3L1 CCL4 CCL4L2 CCL7 CCL8 CCNH CCNL1 CCNYL1 CCR1 CCR2 CCR5 CCR7 CCRL2 CCSAP CCSER1 CD101 CD14 CD163 CD163L1 CD164 CD180 CD1A CD1B CD1C CD1D CD1E CD200R1 CD209 CD22 CD226 CD244 CD274 CD28 CD300A CD300C CD300E CD300LB CD300LF CD302 CD33 CD36 CD37 CD4 CD44 CD48 CD52 CD53 CD55 CD58 CD68 CD72 CD74 CD80 CD83 CD84 CD86 CD93 CDA CDC42 CDC42EP2 CDC42EP3 CDC42SE1 CDC42SE2 CDCP1 CDK5 CDKN1A CDKN1B CDV3 CEACAM21 CEACAM3 CEACAM4 CEBPA CEBPB CEBPE CELF1 CELF2 CEP170 CEP350 CERK CERS6 CERT1 CFL1 CFLAR CFP CGAS CHD1 CHD2 CHFR CHKA CHML CHMP1B CHMP4B CHN2 CHORDC1 CHP1 CHRNE CHST11 CHST13 CHST2 CHST7 CIAO2A CIB1 CIITA CIMAP1B CISD2 CISH CITED2 CKLF CKS2 CLCN5 CLCN7 CLEC10A CLEC12A CLEC4A CLEC4D CLEC4E CLEC4G CLEC5A CLEC7A CLEC9A CLECL1 CLIC1 CLIC2 CLK1 CLN3 CLN8 CLTC CMIP CMKLR1 CMTM2 CMTM3 CMTM6 CMTM7 CNDP2 CNEP1R1 CNPY3 CNTRL COL9A2 COLEC12 COLGALT1 COLGALT2 COMMD9 COMT COPA COPE CORO1A CORO1B CORO1C CORO2A CORO7 COTL1 COXFA4L3 CPEB4 CPM CPPED1 CPVL CR1 CRADD CREB5 CREBL2 CREBRF CREG1 CREM CRHBP CRKL CRLF2 CRLF3 CRTAM CRTC2 CRYBB1 CRYBG1 CRYL1 CSF1R CSF2 CSF2RA CSF2RB CSF3R CSGALNACT2 CSK CSNK1D CSRNP1 CST3 CST7 CSTB CTBS CTDNEP1 CTNNB1 CTNS CTRC CTSA CTSB CTSC CTSD CTSH CTSL CTSS CTSZ CTTNBP2 CUEDC1 CUL4A CX3CR1 CXCL1 CXCL10 CXCL16 CXCL2 CXCL3 CXCL5 CXCL8 CXCL9 CXCR4 CXorf38 CYB5D1 CYB5R4 CYBA CYBB CYCS CYFIP1 CYLD CYP2S1 CYRIA CYRIB CYSLTR1 CYSLTR2 CYTH1 CYTH4 CYTIP DAB2 DAGLA DAGLB DAPK1 DAPP1 DAZAP2 DBNL DCAF12 DCK DCLRE1B DCP1A DCP2 DCPH1 DCSTAMP DCTN4 DDIT4 DDX3X DDX3Y DDX60L DEDD2 DEF6 DENND11 DENND1A DENND1B DENND1C DENND2D DENND3 DENND4A DENND4B DENND5A DENND6B DEPTOR DGAT2 DGKD DGKZ DHRS9 DHX34 DIAPH1 DICER1 DIP2B DIPK2A DISC1 DLEU7 DLG4 DLGAP3 DLX2 DMXL2 DNAAF1 DNAAF9 DNAH17 DNAJA1 DNAJA4 DNAJB1 DNAJB11 DNAJB6 DNAJC14 DNAJC5 DNAJC7 DNASE1L1 DNASE2 DNM2 DNTTIP2 DOCK10 DOCK11 DOCK2 DOCK4 DOCK5 DOCK8 DOK1 DOK2 DOK3 DOP1B DOT1L DPEP2 DPH3 DPP7 DPYD DRAM1 DRAM2 DSE DTNA DTX2 DUSP1 DUSP10 DUSP2 DUSP3 DUSP4 DUSP5 DUSP6 DYNC1H1 DYRK1A E2F3 EAF1 EAF2 EBI3 EDEM1 EDEM3 EEIG2 EEPD1 EFHD2 EGR1 EGR2 EGR4 EHBP1L1 EHD1 EHD4 EIF2AK3 EIF4A3 EIF4E EIF4G2 EIF5 ELF1 ELF4 ELL ELL2 ELMO1 EMB EMC10 EMILIN2 EMP3 ENGASE ENO3 ENPP4 ENTPD1 EOLA2 EP300 EPB41L3 EPHB2 EPS15 EPSTI1 ERBIN EREG ERGIC1 ERN1 ERO1A ERO1B ERP44 ETF1 ETNK1 ETS2 ETV3 ETV5 ETV6 EVI2A EVI2B EWSR1 EZR F11R F13A1 FADS1 FAM107B FAM110A FAM120A FAM13B FAM50A FAM53C FAM78A FAM91A1 FAR1 FBP1 FBXO11 FBXO33 FBXO41 FBXO6 FCAR FCER1A FCER1G FCER2 FCGBP FCGR1A FCGR2A FCGR2B FCGR3A FCGRT FCHO1 FCHO2 FCHSD2 FCN1 FCRLB FEM1A FERMT3 FES FFAR2 FFAR3 FFAR4 FGD2 FGD3 FGD4 FGL2 FGR FHOD1 FIG4 FKBP15 FKBP4 FKBP5 FLCN FLI1 FLII FLOT1 FLT3 FLVCR2 FMN1 FMNL1 FNBP1 FNDC3A FNDC3B FNIP1 FNIP2 FOLR2 FOLR3 FOS FOSB FOSL2 FOXK2 FOXN2 FOXN3 FOXO3 FOXRED2 FPR1 FPR2 FPR3 FRAT1 FRMD4B FTH1 FTL FUCA1 FUCA2 FUOM FURIN FUT4 FUT7 FXYD2 FXYD5 FYB1 FZD2 G0S2 GAA GAB2 GAB3 GABARAPL1 GADD45B GAK GAL3ST4 GALC GALM GALNT6 GAPT GAS2L3 GAS7 GASK1B GATM GBA1 GBGT1 GBP5 GCA GCH1 GCLM GCNA GCNT1 GCNT2 GDAP2 GDI2 GDPD1 GFRA2 GGA1 GGA2 GGA3 GGT1 GHRL GIMAP2 GINS4 GIT2 GK GLA GLB1 GLIPR1 GLIPR2 GLMP GLRX GLS GLT1D1 GLUD1 GLUL GM2A GMFG GMIP GNA12 GNA13 GNA15 GNAI2 GNAI3 GNAQ GNB1 GNB2 GNG2 GNG5 GNGT2 GNPDA1 GNPTAB GNS GOLGA8N GPAT3 GPAT4 GPATCH2L GPBAR1 GPBP1 GPCPD1 GPN1 GPR108 GPR132 GPR137B GPR141 GPR155 GPR157 GPR160 GPR162 GPR183 GPR34 GPR35 GPR65 GPR82 GPR84 GPR85 GPRIN3 GPSM3 GRAMD1B GRAMD4 GRB2 GRINA GRIP1 GRIPAP1 GRK2 GRK3 GRK6 GRN GSAP GSDMA GSR GSTO1 GTPBP1 GTPBP2 GTSF1 GZF1 H2AZ2 H3-3A HACD4 HAMP HAPSTR1 HAUS6 HAUS8 HAVCR2 HBA2 HBB HBEGF HBP1 HCAR2 HCAR3 HCCS HCK HCLS1 HCST HDAC9 HEATR3 HECA HELZ HERC3 HERPUD1 HEXA HEXB HFE HHEX HIF1A HINT3 HIPK1 HIVEP1 HIVEP3 HK2 HK3 HLA-B HLA-DMA HLA-DMB HLA-DOA HLA-DOB HLA-DPA1 HLA-DPB1 HLA-DQA1 HLA-DQA2 HLA-DQB1 HLA-DQB2 HLA-DRA HLA-DRB1 HLA-DRB5 HLX HM13 HMGA1 HMGCR HMOX1 HNMT HNRNPA2B1 HNRNPC HNRNPU HOMER1 HOOK3 HPCAL1 HPGDS HPS1 HPS3 HPS5 HPSE HRH1 HRH2 HS3ST1 HS3ST2 HS3ST3B1 HSD17B11 HSD17B14 HSDL1 HSP90AA1 HSP90AB1 HSPA1A HSPA1B HSPA1L HSPA6 HSPA8 HSPBAP1 HSPD1 HSPE1 HSPH1 HTR2B HTR7 HVCN1 ICAM1 ICAM4 ICAM5 ICOSLG ID2 IDH1 IDO1 IDS IER3 IER5 IFFO1 IFI30 IFIH1 IFITM10 IFNAR1 IFNAR2 IFNGR1 IFNGR2 IGFLR1 IGLON5 IGSF21 IGSF6 IKBKB IKZF1 IL10 IL10RA IL10RB IL12RB1 IL13RA1 IL16 IL17RA IL18 IL18BP IL1A IL1B IL1R2 IL1RAP IL1RN IL21R IL23A IL27 IL27RA IL2RA IL2RG IL36R IL3RA IL4I1 IL4R IL6R IL7R INAFM2 INHBA INPP4A INPP5D INPPL1 INSIG1 INTS6 IPMK IQGAP1 IQGAP2 IQSEC1 IQSEC2 IRAG2 IRAK1 IRAK2 IRAK3 IRF2BP2 IRF4 IRF5 IRF7 IRF8 IRGQ IRS2 ISG15 ISG20L2 IST1 ITGA4 ITGAL ITGAM ITGAX ITGB2 ITGB3 ITGB7 ITPK1 ITPR1 ITPR2 ITPRIP ITSN2 IVNS1ABP JAK2 JAK3 JAKMIP2 JAML JARID2 JMJD1C JMJD6 JOSD1 JPH4 JPT1 JUNB JUND KBTBD11 KBTBD8 KCNAB2 KCNC3 KCNE1 KCNE3 KCNG2 KCNJ15 KCNJ5 KCNK13 KCNK6 KCNMA1 KCNMB1 KCNN4 KCNQ1 KCTD12 KCTD20 KCTD5 KCTD7 KDM1B KDM2A KDM2B KDM6B KDM7A KIAA0513 KIAA0930 KIF1B KLF10 KLF16 KLF4 KLF6 KLHDC7B KLHL18 KLHL2 KLHL21 KLHL6 KMO KMT2C KMT2E KPNA4 KYNU LACC1 LACTB LAIR1 LAMP1 LAMP2 LAMTOR1 LAMTOR2 LAMTOR4 LAP3 LAPTM5 LASP1 LAT2 LCOR LCORL LCP1 LCP2 LDLRAD4 LFNG LGALS2 LGALS8 LGALS9 LGMN LHFPL2 LILRA1 LILRA2 LILRA4 LILRA5 LILRA6 LILRB1 LILRB2 LILRB3 LILRB4 LILRB5 LIMD1 LIMD2 LIMS1 LIPA LIPN LITAF LMBRD1 LMNB1 LMO2 LMTK1 LONRF3 LPAR3 LPAR5 LPAR6 LPCAT1 LPCAT2 LPXN LRCH4 LRG1 LRIF1 LRMDA LRRC25 LRRC57 LRRC8C LRRC8D LRRFIP1 LRRK2 LSP1 LST1 LTA4H LTC4S LY6K LY75 LY86 LY9 LY96 LYL1 LYN LYSET LYVE1 LYZ M1AP M6PR MACROH2A1 MAF MAFA MAFB MAFF MAFG MAGT1 MALT1 MAMDC2 MAML3 MAMLD1 MAN2B1 MANBA MAP1LC3B MAP2K1 MAP2K3 MAP3K1 MAP3K11 MAP3K14 MAP3K2 MAP3K21 MAP3K3 MAP3K5 MAP3K8 MAP4K1 MAP7D1 MAPK1 MAPK1IP1L MAPK6 MAPKAPK2 MAPKAPK3 MAPRE1 MARCHF1 MARCKS MARCO MARK2 MAST3 MASTL MAT2A MATK MB21D2 MBNL1 MBNL3 MBOAT7 MBP MCEMP1 MCF2L2 MCL1 MCM5 MCOLN1 MCOLN2 MCUB MDFIC ME1 ME2 MECP2 MED13 MED29 MEF2C MEF2D MEFV MEGF9 MEI1 MEIKIN MERTK METRNL METTL21A METTL27 MFNG MFSD1 MFSD12 MGAM MGAT1 MGAT4A MICAL1 MICB MID1IP1 MIDN MIF4GD MILR1 MIS18BP1 MITF MKNK1 MKNK2 MKRN1 MLKL MLXIP MMD MMP10 MMP12 MMP19 MMP25 MMP9 MN1 MNDA MNMIP1 MOB1A MOB1B MOB3A MOB3B MORC3 MOSPD2 MPDU1 MPEG1 MPHOSPH6 MPP1 MR1 MRAS MRC1 MRO MROH1 MS4A14 MS4A4A MS4A4E MS4A6A MS4A7 MSLN MSN MSR1 MSRA MT1G MTF1 MTHFD2 MTHFR MTMR10 MTMR14 MTMR6 MTPN MTSS1 MVB12B MX2 MXD1 MYADM MYD88 MYO15B MYO1F MYO1G MYO5A MYO7A MYO9B N4BP2 N4BP2L1 NAA40 NAA50 NAAA NABP1 NAGA NAGK NAGPA NAIP NAMPT NANS NAPA NBN NBPF10 NBPF14 NBPF19 NBPF9 NCEH1 NCF1 NCF2 NCF4 NCKAP1L NCKAP5L NCOA3 NCOA4 NCOR2 NCR3LG1 NCSTN NDST2 NECAP2 NEFH NEK6 NEMP1 NEU1 NEU3 NEU4 NEURL3 NFAM1 NFAT5 NFE2 NFE2L2 NFE2L3 NFIL3 NFKB1 NFKB2 NFKBIA NFKBID NFKBIE NFKBIZ NIBAN1 NICOL1 NIN NINJ1 NIPBL NISCH NKRF NLRC4 NLRP12 NLRP3 NME8 NOAZFP NOD2 NOPCHAP1 NOTCH2 NOTCH2NLA NPC1 NPC2 NPIPB13 NPIPB5 NPL NQO2 NR1H3 NR4A1 NR4A2 NR4A3 NRG1 NRGN NRIP1 NRIP3 NRP1 NRP2 NRROS NSMAF NT5C2 NUAK2 NUBP1 NUFIP2 NUMB NUP210 NUP214 NUP58 NUP62 NUP98 NXF1 OAS1 OASL OAZ1 OAZ2 OGDH OGFR OGFRL1 OLFML2B OLIG1 OLR1 OPN3 OPRL1 OS9 OSBPL11 OSBPL3 OSBPL8 OSCAR OSER1 OSGIN1 OSGIN2 OSM OSTF1 OSTM1 OTOA OTUD1 OTULINL OXER1 OXSR1 P2RX1 P2RX4 P2RX7 P2RY13 P2RY14 P2RY6 P2RY8 P4HA1 PABPC1 PABPC4 PACC1 PACSIN2 PADI2 PADI4 PAFAH1B2 PAG1 PAIP2 PAK1 PAK2 PAPOLA PAPSS1 PAPSS2 PARL PARP14 PARP15 PARP4 PARP8 PARVB PARVG PATL1 PATL2 PAX8 PBRM1 PBX2 PBX3 PCBP1 PCF11 PCGF5 PCNX1 PDCD1LG2 PDCD6IP PDE1B PDE3B PDE4A PDE4B PDE4DIP PDE6B PDE6G PDE7A PDGFB PDGFC PDPK1 PDXK PEA15 PEDS1 PELI1 PEPD PER1 PFDN5 PFKFB3 PFN1 PGA5 PGAP6 PGD PGK1 PGPEP1 PGS1 PHACTR1 PHAF1 PHIP PHLDA1 PI4K2A PIAS1 PICALM PICK1 PID1 PIGA PIGS PIK3AP1 PIK3CB PIK3CD PIK3CG PIK3R5 PIK3R6 PIKFYVE PILRA PIM1 PIM2 PIM3 PIP4K2A PIPOX PITPNA PITPNM1 PIWIL4 PKD2L1 PKIB PLA1A PLA2G15 PLA2G7 PLAC8 PLAU PLAUR PLB1 PLBD1 PLBD2 PLCB2 PLCL2 PLCXD1 PLD3 PLD4 PLEK PLEKHA2 PLEKHB2 PLEKHG2 PLEKHM1 PLEKHM2 PLEKHO1 PLEKHO2 PLIN2 PLK3 PLSCR1 PLTP PLXDC2 PLXNB2 PLXNC1 PLXND1 PMAIP1 PMFBP1 PNP PNPLA6 PNPLA8 PNRC1 POLR1F POMC POR POU2F2 PPARD PPBP PPIF PPM1F PPM1H PPM1M PPM1N PPP1CA PPP1CB PPP1R10 PPP1R15A PPP1R15B PPP1R18 PPP1R3B PPP1R9B PPP2CA PPP3R1 PPP4C PPP4R3A PPP6R1 PPT1 PPTC7 PRAM1 PRDM1 PRDM4 PRDM8 PRDX3 PREX1 PRKACA PRKACB PRKAG2 PRKCB PRKCD PRKX PRLR PRMT2IP PRMT9 PRNP PROK2 PRPF38B PRPF40A PRR13 PRSS36 PSAP PSD4 PSEN1 PSMA6 PSME4 PSTPIP1 PSTPIP2 PTAFR PTBP3 PTGER2 PTGER4 PTGS1 PTGS2 PTK2B PTP4A1 PTP4A2 PTPN1 PTPN12 PTPN18 PTPN2 PTPN22 PTPN6 PTPN7 PTPRC PTPRE PTPRJ PTPRO PTX3 PURB PXK PYCARD PYGL QKI QSOX1 QTGAL RAB10 RAB11FIP1 RAB1A RAB20 RAB21 RAB31 RAB32 RAB33A RAB35 RAB39A RAB42 RAB5C RAB7A RAB7B RAB8A RAB8B RABGEF1 RAC1 RAC2 RALA RALGDS RANBP2 RAP1A RAP1B RAP2A RAP2B RAP2C RAPGEF1 RAPH1 RARA RASAL3 RASGEF1B RASGRF1 RASGRP3 RASGRP4 RASL10A RASSF2 RASSF3 RASSF4 RASSF5 RB1 RBKS RBM47 RBPJ RC3H1 RCBTB2 RCOR1 RCSD1 REEP4 REL RELB RELT RENBP REPS2 RESF1 RETN RFFL RFX5 RGCC RGL1 RGS1 RGS10 RGS13 RGS18 RGS19 RGS2 RHBDF2 RHOA RHOF RHOG RHOU RILP RILPL2 RIN2 RIN3 RIOK3 RIPK2 RIPOR1 RIT1 RLF RLIM RNASE1 RNASE2 RNASE6 RNASET2 RNF111 RNF114 RNF13 RNF130 RNF135 RNF138 RNF144B RNF145 RNF149 RNF166 RNF181 RNF19B RNF213 RNF44 RNPEP RNPEPL1 ROCK1 RP2 RPN1 RPS6KA1 RPS6KA3 RRAGC RRAGD RREB1 RRM2B RRP12 RSKR RTL5 RTN1 RTN3 RTN4 RUBCN RUBCNL RUFY1 RUMY1 RUNX1 RUNX3 RXRA RYBP S100A10 S100A11 S100A12 S100A4 S100A9 S100B S100P S100Z S1PR4 SAMD8 SAMHD1 SAMSN1 SAP25 SARAF SASH3 SAT1 SAT2 SATB1 SCAF11 SCAMP2 SCARB1 SCARF1 SCD SCIMP SCN9A SCPEP1 SCYL2 SDC2 SDC3 SDCBP SDCCAG8 SDS SDSL SEC14L1 SEC23B SEC24A SECTM1 SELENOK SELENOT SELL SELPLG SEMA4A SEMA4D SEMA6B SEPHS2 SERINC1 SERINC5 SERP1 SERPINA1 SERPINB1 SERPINB2 SERPINB8 SERPINB9 SERPINF2 SERTAD2 SESN2 SESTD1 SETD3 SETDB2 SETX SFMBT2 SFPQ SFT2D1 SFT2D2 SFXN3 SGK1 SGK3 SGMS1 SGMS2 SGPL1 SGPP1 SGTB SH2B2 SH2B3 SH3BGRL SH3BGRL3 SH3BP1 SH3BP2 SH3BP5 SH3KBP1 SH3TC1 SHKBP1 SHTN1 SIDT1 SIDT2 SIGLEC1 SIGLEC10 SIGLEC11 SIGLEC12 SIGLEC14 SIGLEC15 SIGLEC5 SIGLEC7 SIGLEC9 SIK1 SIK3 SIPA1 SIPA1L1 SIPA1L2 SIRPA SIRPB1 SIRPB2 SIRT1 SKAP2 SKIL SLA SLAMF7 SLAMF8 SLAMF9 SLC11A1 SLC11A2 SLC12A5 SLC12A6 SLC12A7 SLC12A9 SLC15A2 SLC15A3 SLC16A10 SLC16A3 SLC16A6 SLC17A5 SLC18B1 SLC20A1 SLC22A16 SLC24A4 SLC25A19 SLC25A24 SLC25A37 SLC25A40 SLC25A44 SLC25A45 SLC26A6 SLC29A3 SLC2A3 SLC2A6 SLC2A9 SLC31A1 SLC31A2 SLC35F6 SLC36A1 SLC36A4 SLC37A2 SLC38A6 SLC38A7 SLC39A11 SLC39A8 SLC3A2 SLC40A1 SLC43A2 SLC43A3 SLC45A4 SLC46A1 SLC46A2 SLC46A3 SLC49A4 SLC4A7 SLC4A8 SLC5A3 SLC66A2 SLC66A3 SLC67A1 SLC68A1 SLC6A12 SLC6A6 SLC71A2 SLC7A11 SLC7A5 SLC7A7 SLC7A8 SLC8A1 SLC8B1 SLC9A7 SLC9A8 SLC9A9 SLCO2B1 SLCO3A1 SLCO4A1 SLFN11 SMAP2 SMCHD1 SMCO4 SMCR8 SMG1 SMIM3 SMOX SMPDL3A SMS SNAI1 SNAI3 SNAP23 SNAPC1 SNCA SNN SNX10 SNX18 SNX2 SNX20 SNX27 SNX29 SNX30 SNX5 SNX6 SNX8 SOAT1 SOCS3 SOD2 SORL1 SORT1 SOWAHD SPAG5 SPAG9 SPATA13 SPCS3 SPDYA SPEN SPG21 SPI1 SPIB SPIRE1 SPMIP4 SPN SPNS3 SPOPL SPP1 SPRED1 SPRING1 SPTLC2 SQOR SQSTM1 SRA1 SRC SRGAP2 SRGN SSH1 SSH2 SSR1 ST14 ST18 ST3GAL1 ST3GAL5 ST3GAL6 ST6GAL1 ST8SIA4 STAB1 STAC STAC3 STAG2 STARD3NL STARD4 STARD8 STAT5A STAT6 STEAP3 STIP1 STK10 STK17B STK26 STK38L STK4 STK40 STT3B STX11 STX12 STX1A STX3 STX4 STX6 STX7 STXBP2 SUCNR1 SULT1A1 SULT1B1 SUMO3 SUPT5H SUSD1 SUSD3 SUSD6 SWAP70 SYAP1 SYK SYN1 SYNGR2 SYNJ1 SYTL3 TAB2 TAB3 TACC1 TACC3 TAF10 TAF7L TAGAP TALDO1 TAMALIN TANGO2 TANK TAOK1 TAOK3 TAPBP TASL TAX1BP1 TBC1D14 TBC1D30 TBC1D7 TBC1D9 TBK1 TBX19 TBXAS1 TCHH TCIRG1 TCN2 TCOF1 TDP2 TDRD9 TEC TENT2 TENT4B TEPSIN TESC TET2 TET3 TEX14 TFE3 TFEB TFEC TFPT TFRC TGFB1 TGFBI TGIF1 TGIF2 TGOLN2 THAP2 THBD THBS1 THEMIS2 TIAM1 TICAM1 TIFAB TIGAR TIGD3 TIMD4 TIMP1 TIPARP TIPE2 TKT TKTL1 TLE3 TLE4 TLNRD1 TLR1 TLR10 TLR2 TLR4 TLR5 TLR6 TLR7 TLR8 TM4SF19 TM6SF1 TMBIM6 TMC6 TMC8 TMCC3 TMED5 TMEM106A TMEM121B TMEM123 TMEM127 TMEM144 TMEM150B TMEM163 TMEM164 TMEM167A TMEM167B TMEM170B TMEM176A TMEM176B TMEM217 TMEM236 TMEM268 TMEM273 TMEM33 TMEM37 TMEM51 TMEM52B TMEM70 TMEM71 TMEM86A TMIGD3 TMPPE TMSB4X TMT1B TMUB2 TNF TNFAIP2 TNFAIP3 TNFAIP8 TNFRSF10B TNFRSF11A TNFRSF14 TNFRSF1B TNFRSF21 TNFRSF8 TNFRSF9 TNFSF13 TNFSF13B TNFSF14 TNFSF15 TNFSF8 TNIP1 TNIP3 TNNI2 TNS3 TOGARAM2 TOM1 TOMM40L TOP1 TOR2A TOR4A TP53BP2 TPCN1 TPD52L2 TPK1 TPM3 TPMT TPP1 TPP2 TPRA1 TPST2 TPT1 TRA2B TRABD TRAF1 TRAF3 TRAF3IP3 TREM1 TREM2 TREML1 TRIB1 TRIM14 TRIM25 TRIM36 TRIM38 TRIM58 TRMT1 TRPM2 TRPS1 TRPV2 TSC22D2 TSC22D3 TSPAN32 TSPAN33 TSPO TSPOAP1 TTC7A TTN TTYH2 TTYH3 TUBA1B TUBGCP2 TUT7 TVP23A TWF2 TXLNB TXNDC16 TXNRD1 TYK2 TYMP TYROBP U2AF1 UAP1L1 UBAC2 UBALD2 UBAP1 UBASH3B UBC UBE2A UBE2D1 UBE2D3 UBE2F UBE2R2 UBE2W UBL3 UBQLN1 UBXN11 UBXN2B UCP2 UHMK1 ULBP1 UNC119 UNC13D UNC93B1 UPK3A UPP1 USF1 USF2 USP12 USP15 USP3 USP32 USP36 USP37 USP38 USP4 USP9X USPL1 UTF1 UVRAG VAMP8 VASH1 VASP VAV1 VAV3 VCAN VCPIP1 VDR VEGFA VENTX VHL VIL1 VMA21 VMO1 VMP1 VNN1 VNN2 VOPP1 VPS13C VPS35 VPS37B VPS37C VPS8 VPS9D1 VSIG4 VSIR VSTM1 WAC WAPL WARS1 WAS WASHC2C WASHC4 WASHC5 WBP2 WDFY2 WDFY3 WDFY4 WDR1 WDR17 WDR26 WDR91 WIPF1 WNK1 WSB1 WTAP WWP1 YBX1 YIF1B YME1L1 YPEL4 YPEL5 YTHDF3 YWHAZ ZBTB1 ZBTB18 ZBTB34 ZBTB43 ZC3H12A ZC3H12C ZC3H12D ZC3HAV1 ZCCHC2 ZDHHC2 ZDHHC20 ZDHHC7 ZEB2 ZFAND2A ZFAND3 ZFAND5 ZFAND6 ZFHX3 ZFP36 ZFP36L1 ZFY ZFYVE16 ZFYVE26 ZGLP1 ZMIZ1 ZMIZ2 ZMYM2 ZMYM6 ZMYND15 ZNF124 ZNF207 ZNF217 ZNF267 ZNF331 ZNF385A ZNF438 ZNF467 ZNF516 ZNF641 ZNF646 ZNF655 ZNF697 ZNF710 ZNF780A ZNF804A ZNFX1 ZNRF2 ZP3 ZSWIM6 ZSWIM8 ZYX ZZEF1
